Paper: PMC11774162
Source: Rummagene, which extracts columns of genes from supplementary tables. Genes are given as human symbols even where the study used another organism, and not in the table's order.

Column: IANN_A_2456113_SM0604.docx-1-ACTB
Genes (38): VIM CD74 ITGB1 ACTA2 COL1A1 THBS2 VEGFA TIMP1 ITGB2 CCN2 FCGR3A LUM SPARC TYROBP COL6A1 CTSS CD163 CSF1R COL3A1 ANXA5 HSPG2 TIMP2 LAPTM5 TAGLN COL4A2 BGN CXCL8 DCN ENG FLNA C1QA CYBB COL1A2 COL4A1 PDGFRB CD68 PECAM1 CXCR4

Column: IANN_A_2456113_SM0604.docx-1-AKT1
Genes (38): AR CFTR CCNB1 CASP9 CASP3 AKR1B1 BTK IGF1R EGFR KLK3 CDK2 BCL2 FN1 HIF1A ESR2 CRYAB BAX CDC20 ERBB2 CXCL8 ICAM1 GFAP CCNA2 FOS HPGD GLB1 ATM ESR1 IL1B CDKN2A BIRC5 GCK BUB1 CDC25C APOA1 CYP24A1 CDKN1A HMGCR

Column: IANN_A_2456113_SM0604.docx-1-SOD1
Genes (7): LCT DPP4 NOS2 PTGS2 CA2 GRIA2 DPEP1

Column: IANN_A_2456113_SM0604.docx-1-ACHE
Genes (38): HAS2 BCL2 MAPK8 MMP1 PPP3CA POLD1 BAX IKBKB AR PTGS2 INSR HMOX1 CASP3 ALOX5 ICAM1 PSMD3 CALM3 CYP3A4 GSTM1 JUN ESR2 DIO1 GSTP1 PTGS1 CHRM1 CYP1A2 SELE AKT1 NOS2 CYP1B1 PPARG PRSS1 CYP1A1 RELA GSTM2 PGR AHR ESR1

Column: IANN_A_2456113_SM0604.docx-1-SIRT1
Genes (30): DIO1 GSTP1 CASP3 TFAM C5AR1 POR TBXA2R MPO PPARGC1A NOS2 IFNG SOD1 RELA HAS2 IL6 UCP1 CAT CXCL8 CXCL1 ALOX5 S100A8 STAT4 TNF ITGB2 HMGCR TBXAS1 FCER2 IL1B INS PRKCB

Column: IANN_A_2456113_SM0604.docx-2-LCP1
Genes (42): MSR1 TNFRSF1A IFITM1 CD24 COL5A2 COL6A3 IQGAP1 CXCL10 CD63 GNAI2 NOTCH3 IFI30 EGR1 ETS1 FSTL1 JAG1 TPM1 MS4A6A C1QB IRF1 ARHGDIB FGL2 DSTN ANXA1 ACTR3 C1QC ARPC1B A2M CD47 COTL1 NRP1 F2 APOB CXCL2 ADAM10 CTSL MYH9 COL6A2 IGFBP7 PDGFRA TGM2 CD93

Column: IANN_A_2456113_SM0604.docx-2-JUN
Genes (42): SAFB PPARA MAP2K5 CCL2 MDM2 PML KCNJ11 PLK1 TP53 LDLR INS PTGFR PTGS1 MAPK1 PTGER2 PRSS1 STAT1 VCAM1 MAPK12 PTEN RELA TNF PCOLCE RASGRF2 PPARG SELE NOS2 MMP9 TGFB2 SOD2 MAPK3 SULT1E1 TEP1 PTGS2 STAT3 TGFB1 RAF1 TIMP1 POLD1 VEGFA SYK NOS3

Column: IANN_A_2456113_SM0604.docx-2-SLC2A4
Genes (25): SLPI GABRA1 CHRM2 NR1I2 MAPK14 VCAM1 DPEP1 NCOA2 TNF CCNA2 CHEK1 CDK2 F7 CA2 CDK1 NR1I3 PIM1 STAT1 GSK3B AKR1C3 XDH SLC6A2 ADRA1B DPP4 AHSA1

Column: IANN_A_2456113_SM0604.docx-3-GBP1
Genes (45): CFLAR MAP1LC3B RGS1 GNA13 S100A11 PKM AKAP13 PGK1 F2R PPP1R12A CAVIN1 PLSCR1 AHNAK GPNMB ENPP1 UBE2L6 CAPG SRGN LSP1 IL4R GABARAP CNN2 HLA-DQA1 PODXL ASPN MFGE8 CSK NOTCH2 IFI16 ZEB2 NPC2 CORO1B ITPR1 NAMPT HBB LGMN ANXA4 BNIP3 EFEMP1 TCIRG1 RNASE1 CCNA2 IGFBP5 GM2A PSAP

Column: IANN_A_2456113_SM0604.docx-3-NCOR1
Genes (15): AHSA1 MAPK14 CDC37 PIM1 MSLN CCNB1IP1 CA2 PBK CHEK2 UGT1A1 HDAC6 MDC1 CHEK1 CDK1 PLK2

Column: IANN_A_2456113_SM0604.docx-4-NFKBIZ
Genes (45): BMPR2 ANK3 MPRIP ALDOA SLC12A2 RNASET2 VPS39 PICALM JUNB MT2A CYFIP1 SLC4A7 VPS13C LGALS3BP SH3BGRL PDE8A HBA1 TNFAIP2 TCF4 SERPIND1 IER2 SEPTIN11 CASP4 CLDN7 DDIT4 LIMK2 TYMP RGS5 VMP1 ENPP2 MT1G GPX2 TMSB4X PLK2 C7 ASAH1 LIMA1 PSMB10 TM4SF1 MT1X MT1E ENC1 BTG2 LTBP3 ONECUT2

Column: IANN_A_2456113_SM0604.docx-5-PLA2G12B
Genes (37): ELF3 VEZT CMTM6 TMSB10 ATP6V1B2 SAT1 VPS8 RFX5 PANK3 UACA OSMR PLTP TSFM TSPAN4 FRRS1 PLAAT4 MBNL1 ARHGAP21 A1CF MGAT5 SEC14L1 SELENOW NIBAN2 WWTR1 RASGEF1B EVL ZFP36L2 LTBP4 NCALD CYBRD1 SPATS2L SH3BGRL3 MCFD2 SULF2 MYO1D UBA3 CCNI
